Paper: PMC11462929
Source: Rummagene, which extracts columns of genes from supplementary tables. Genes are given as human symbols even where the study used another organism, and not in the table's order.

Column: CAS-115-3196-s002.xlsx-SupportingTableS1-Unnamed_1; CAS-115-3196-s002.xlsx-SupportingTableS2-Unnamed_1
Genes (9): CDKN2B PAX5 TP53 ETV6 IKZF1 EBF1 CDKN2A BTG1 RB1
